Paper: PMC5706503
Gene lists read by software from the paper's tables and supplementary files (Rummagene). Names were converted to human gene symbols, whatever the organism studied; row order is not kept.

Column: JCMM-21-3405-s007.xlsx-Sheet1-Gene_symbol
Caption: direction are shown in Table 1, and the complete list is provided in Data **S1**  Data S1. Full list of significantly altered genes (fold change >1.5) in endothelial cells treated with ECFC EVs as determined by microarray  Click here for additional data file
Genes (524): AMT, DENND2A, GFPT2, DSE, SNAP25, CABYR, IVNS1ABP, ME1, PARP12, C1orf115, CA12, NDUFB7, LRRC17, GLT8D2, SHROOM3, SEMA3E, RPL14, PABPC1L, DUSP22, NLRP8, INIP, NRBP2, AFAP1L2, TSPAN10, THEM6, PHF5A, CPSF1, BEX3, TM6SF1, TIMP3, KCTD12, TMEM106A, HK2, STC2, F2RL1, MYH10, FAM162B, ACVRL1, FAM43A, ASS1, CLIC3, MGST1, ZNF549, B3GALNT1, SLC35E1, PDGFC, DSG2, POLQ, CEP19, FGB, CCNL1, GXYLT1, CD9, ADIRF, STAMBPL1, ADA, INPP4B, HYPK, TTC3, DPYSL3, PAK1, COBLL1, IL11, ISG20, ADAM23, NKTR, ITM2A, H2BC5, SHROOM4, EVA1C, DNER, ST6GALNAC4, PTPRM, TMEM200A, MFGE8, HSD17B7, DIPK1B, PIR, COL4A6, CD70, PRXL2A, BNIP3, GASK1B, TXNIP, RUNDC3B, NIPAL3, AHNAK, SAPCD2, BCLAF1, CDH5, RAB3IP, RGS2, KCNIP3, XRCC2, ZNF394, DYSF, NSG1, DLX1, PHLDA1, EPHB4, PODXL, CARD8, LRIG1, RNF144B, MNS1, HOXB8, ZNHIT3, EFEMP1, NUDT14, TXNRD2, RNF150, OSBPL1A, DIPK1A, SLC25A4, TAGLN2, PPP1R14A, AGAP4, SERF2, SYNC, PSG4, ELOVL4, HNRNPU, COL4A1, NDRG1, CADM1, PERP, FOXD1, ANGPTL4, PRICKLE2, SOCS2, SHE, ESX1, TNFRSF6B, CREB1, NDP, TMEM154, IGF2R, C12orf57, TMEM100, FAM241B, CCDC14, SIVA1, MCMDC2, MN1, EIF1AY, MOXD1, RGS17, SH3PXD2A, CCND2, ASPM, C2orf69, SGCE, MMP1, MAGT1, PECAM1, LRRC32, CCL2, MFSD6, USP22, DUSP6, RHOU, PTGR1, LBH, TSPAN5, HTATIP2, PILRB, PPM1H, P3H2, LYL1, TRPC1, CCDC18, EFNB2, CENPE, NREP, IL24, KRT34, HOPX, TACSTD2, CPNE8, GSDME, KRT80, NPPB, PKIB, CDH2, SULF1, TNC, ALPP, HYAL1, LMOD3, AHI1, OCIAD1, LTBP2, NRCAM, PNISR, ITGA2, PTRHD1, YRDC, SMAD6, APBB1IP, KITLG, ZSWIM7, C1QTNF5, APLN, ARHGAP33, CFAP74, RABEP1, SERPINB7, ZNF652, AIF1L, NT5DC3, CALD1, AEBP1, LYPD1, ADORA2B, TMEM17, POSTN, DDIAS, CRLF1, SCML1, HAPLN1, PALLD, CCBE1, PHIP, SPRY1, ABI3BP, GREM1, EXTL2, TNFRSF21, RASIP1, PEG10, ZNF682, SCO1, GLIPR2, WNT5A, ERAP2, RSRP1, PTRH1, CYB5R2, APP, PPARG, GJB2, SDHAF3, ENDOD1, TSHZ3, PSG3, TAGLN, C1orf198, TMEM158, GRB14, HSPH1, TIPE3, EDN1, PGAM5, DSP, TMEM171, ARMCX2, LAMTOR4, U2AF1, ZNF14, PRDX5, TCTN1, FKBP14, SLC35A3, SOX18, RBM3, BGN, CHRNA5, FOXC1, SH2D4A, ACAD11, KIF14, LAPTM4B, SGSM2, WDR33, NAPRT, HNRNPA2B1, CAP2, UST, SLC2A3, SLC4A7, PSG7, SPACA6, SCARB2, TXNDC17, THY1, AAMDC, FIG4, USO1, ACTG2, KIF21A, UBL3, HYAL2, DBT, SYTL2, FRYL, CTSH, AGTR1, CGNL1, CDC42EP5, TSPAN18, EGR1, STARD13, NRP1, SLC25A51, NDUFB11, ZNF483, CXCL5, SNAI2, CRYAB, DZIP1, SFRP1, GBP1, MAP2K4, SWI5, ANTXR2, RBPJ, EGFL7, PHPT1, NEDD9, NCEH1, EDF1, NIBAN1, EFNA1, F2R, GRIPAP1, CD93, NDFIP2, DMC1, ZNF148, MTARC2, PCM1, DSTYK, TMEM107, ACADVL, ECSCR, CLDN1, MIF4GD, ARF5, ZNF721, CDCP1, OAF, PAG1, BLZF1, FCN3, FGG, SPC25, SLFN11, SPRY4, SCN1B, SUGP2, LITAF, IGFBP5, RGS4, CD68, TUSC3, GOLGA8B, VEGFC, ELOVL6, PLOD2, FAS, BEX1, STC1, CBLB, AFP, SPOCD1, ST6GALNAC6, PALM, RHOJ, LLGL1, TFPI2, IFITM3, HDDC3, LRRFIP1, F3, PFN2, DCBLD2, FIS1, COL1A2, SLCO2A1, COX7A1, USP18, VASN, CEP135, ANXA3, NDN, PKIA, CPAP, RFXANK, MPZL2, CXCL12, RGS7, GRAP, CASZ1, NDUFB9, MPRIP, ADD3, CD34, OSR1, SDC1, MCTP1, CTSB, NTMT1, SOX9, TPM2, EXO5, NIPSNAP3A, SRSF7, CERS6, KDM5B, MRPL54, BAMBI, ITPK1, KRT7, HENMT1, KIT, FAT1, DUSP19, POLR2A, MFNG, TGM2, RNASE1, DNAJC10, VCAM1, ICAM2, PNN, FBLN2, FHL1, IAH1, MPP4, BAIAP2L2, TEK, ADAMTS1, RUNX3, KBTBD11, QRFPR, LIMCH1, EPOR, LIMS2, OXCT2, COA8, LDOC1, TMEM141, AHR, RNF182, ADARB1, NANS, BMP6, IRS2, AGAP6, CDK6, EBP, MACROD1, CITED4, DHCR7, TRIML2, CRIP2, WSB1, SLC2A6, LIPA, MYO1B, ATL1, IFI27, KHDRBS3, CNN1, TERF1, LUC7L3, VWF, TRIM7, PALMD, RXYLT1, S1PR1, ARGLU1, ATP2B1, FGD5, ABRAXAS1, PCDH10, COL8A1, SERPINB2, BBX, POFUT1, NES, BMP4, ALDH1A1, IFIT1, ACAT2, NPR3, TSPYL5, MTUS1, BIRC3, RXRA, CABLES1, PLSCR4, ADA2, GRAMD2B, PLAC9, ECM1, NFKBIZ, SMPDL3A, CHST15, CSPG4, AKAP17A, ACSL3, ZMAT3, LILRB1, FMC1, NLGN2, NSDHL, NUDT11, HRCT1, METTL21A, NNMT, SLC33A2, NEFH, PHGDH, PSG5, CMBL, ZSCAN18, SORBS2, ATF4, VPS28, S100A16, IL32, PRKCH, OSBPL6

Column: JCMM-21-3405-s011.xlsx-EV_regulated_miRNA_targets-Gene_Symbol
Caption: cells following treatment with EVs (Data S1). This identified 16 genes (listed in Data **S5**)  Data S5. Gene symbol  Click here for additional data file
Genes (16): CDH5, PSG4, AEBP1, AIF1L, NPR3, MIF4GD, ST6GALNAC4, RHOJ, S1PR1, IGFBP5, PCDH10, PLSCR4, LDOC1, APLN, RNF144B, TNFRSF6B

Column: JCMM-21-3405.nxml--Gene_symbol
Caption: measured by microarray. Expression of 674 genes was altered with a fold change of ≥**1**  Most altered genes in endothelial cells treated with endothelial colony‐forming cells extracellular vesicles (EVs) as determined by microarraySERPINB2TPM2FOXD1MMP1MIR1974TMEM200ADSETMEM154MIR1978FBLN2ACVRL1CD34EDN1BGNCCL2AIF1LSULF1CRYABITM2AALDH1A1
Genes (18): CCL2, TPM2, TMEM200A, CD34, ACVRL1, DSE, BGN, MMP1, SERPINB2, ITM2A, FBLN2, ALDH1A1, EDN1, CRYAB, SULF1, AIF1L, TMEM154, FOXD1
